Source: Rummagene, which extracts columns of genes from supplementary tables. Genes are given as human symbols even where the study used another organism, and not in the table's order.

Genes (14): ACER3, ARSB, ASAH1, CTSA, GLA, GLB1, HEXB, LYN, PPT1, PSAP, S1PR1, SELP, SGMS2, SPTLC2
Column: fneur-16-1548322.nxml-Table_3-node_name; Data_Sheet_1.CSV--Table_S1_Interacting_proteins

Paper: PMC12173885
